Paper: PMC7237576
Source: Rummagene, which extracts columns of genes from supplementary tables. Genes are given as human symbols even where the study used another organism, and not in the table's order.

Column: Table_5.XLSX-Sheet1-Table_S5_The_specificity_score_of_TF-lncRNA_interactions; Table_4.XLSX-Sheet1-Table_S4_The_normalized_activity_scores_of_TF-lncRNA_interactions_across_different_OC_stages
Caption: indicating low to high specificity. The specificity scores of TF-lncRNA interactions are listed in **Table S5**  Click here for additional data file
Genes (150): SMARCC2 SIRT6 STAT3 SP4 NFATC1 MAFF SMARCA4 GTF2F1 ZKSCAN1 FOS REST NR2F2 CCNT2 CHD1 JUN FOXP2 MBD4 ZZZ3 PAX5 BACH1 POLR3A SETDB1 NFYA NR3C1 BCL11A NFYB MYBL2 IRF4 PHF8 HDAC6 TEAD4 HNF4G CTBP2 ELK1 HDAC2 HDAC1 NFIC UBTF BRF2 SPI1 IRF3 STAT2 ZBTB33 ATF3 USF1 IKZF1 ARID3A MYC GTF2B MXI1 STAT1 GRP EZH2 GTF3C2 TCF3 ZBTB7A FOSL1 SIN3A RCOR1 CBX3 FOXA2 TAF1 BHLHE40 GATA1 BRCA1 YY1 ZNF143 CTCF PML ZNF217 ZNF263 ELF1 STAT5A TBP CTCFL TAL1 SMARCC1 BDP1 CEBPD NANOG E2F1 MEF2C IRF1 TFAP2A ETS1 GATA2 TRIM28 TAF7 MAX RAD21 FOXM1 BCL3 MTA3 E2F6 MAZ SMC3 MEF2A SUPT20H SIX5 SP2 HSF1 POU5F1 TCF7L2 CHD2 SP1 E2F4 GATA3 THAP1 ESR1 FOSL2 FOXA1 ATF1 HNF4A JUND CEBPB SRF NELFE TBL1XR1 SUZ12 RFX5 RUNX3 ELK4 PRDM1 GABPA EGR1 ZNF274 NR2C2 SAP30 SMARCB1 BATF HMGN3 MAFK POU2F2 PBX3 TCF12 RXRA EBF1 NFE2 PPARGC1A POLR2A RBBP5 ATF2 BRF1 BCLAF1 ZEB1 KDM5A USF2 WRNIP1 CREB1 NRF1

Column: Table_3.XLSX-Sheet1-Table_S3_TF-lncRNA_interactions_in_stage_IV_of_OC
Caption: and 1,797 lncRNAs (Table S2) and 3,908 edges between 145 TFs and 1,403 lncRNAs (**Table S3**)  Click here for additional data file
Genes (144): BRF2 CHD2 CEBPB CTBP2 NFATC1 NFIC USF1 STAT5A SIN3A HNF4G POU2F2 NFYB TBP E2F1 MBD4 MXI1 SP4 HMGN3 GABPA REST BCL11A E2F6 CEBPD SAP30 CREB1 HDAC1 TAL1 SIRT6 CHD1 ETS1 ZZZ3 ESR1 MAX E2F4 MTA3 UBTF CCNT2 GRP ZKSCAN1 MAFF GTF3C2 ZEB1 SIX5 PAX5 SUZ12 NANOG NR2F2 PHF8 FOXA2 MEF2A MEF2C IRF4 SP1 POLR2A RAD21 SMARCC1 HDAC2 TBL1XR1 EBF1 MYBL2 SETDB1 TRIM28 TCF7L2 CTCF SMARCC2 STAT2 RBBP5 CBX3 NFYA MAZ HNF4A BATF SP2 ATF3 NR3C1 CTCFL PRDM1 BHLHE40 RXRA ELK1 SUPT20H BCL3 ZNF217 JUND FOXA1 EZH2 TCF3 GTF2B ZBTB7A SPI1 NR2C2 ATF1 IRF3 RUNX3 SMC3 TAF7 EGR1 PBX3 BCLAF1 POU5F1 USF2 HSF1 STAT3 GATA3 ELF1 ZBTB33 NRF1 SMARCB1 TAF1 FOS RFX5 FOXP2 ARID3A ZNF143 THAP1 ZNF263 JUN FOXM1 MYC TCF12 HDAC6 FOSL1 STAT1 IRF1 BDP1 PML WRNIP1 TEAD4 FOSL2 GATA1 ATF2 SRF PPARGC1A RCOR1 SMARCA4 YY1 ELK4 TFAP2A GATA2 IKZF1 BACH1 MAFK GTF2F1 BRCA1

Column: Table_2.XLSX-Sheet1-Table_S2_TF-lncRNA_interactions_in_stage_III_of_OC
Caption: TFs and 1,261 lncRNAs (Table S1), 7,395 edges between 147 TFs and 1,797 lncRNAs (**Table S2**)  Click here for additional data file
Genes (146): CCNT2 ESR1 GATA2 WRNIP1 TAL1 BACH1 EZH2 TCF7L2 STAT2 PRDM1 HDAC1 MAFF RBBP5 CHD1 CHD2 MTA3 TBP PHF8 ELF1 GATA1 TBL1XR1 TAF7 ZBTB7A GATA3 E2F1 ATF1 NFATC1 GTF2F1 CREB1 MAFK REST ZZZ3 MEF2C FOS RAD21 BCL3 FOXA2 SUZ12 CTBP2 ZKSCAN1 IKZF1 SMARCC2 STAT3 SUPT20H POLR3A YY1 FOSL1 ZBTB33 EGR1 NFE2 KDM5A TRIM28 SMARCB1 SPI1 ZNF143 STAT5A GTF2B BDP1 USF1 SIN3A FOXP2 SP1 RFX5 IRF1 MYBL2 CTCFL FOXA1 E2F4 PPARGC1A ZEB1 CEBPB ATF2 CEBPD USF2 NFYA E2F6 SMARCA4 THAP1 HDAC6 MYC UBTF NFYB RCOR1 SIX5 GABPA BRF2 ELK4 MBD4 JUND TCF12 HSF1 POLR2A CTCF SAP30 NRF1 ATF3 IRF4 MAX POU5F1 NELFE BRCA1 SMARCC1 PAX5 HNF4G POU2F2 FOSL2 NFIC ETS1 BATF FOXM1 SRF HMGN3 CBX3 SMC3 NR3C1 MAZ BCLAF1 TEAD4 SP2 RUNX3 HDAC2 ZNF263 ARID3A PML JUN SETDB1 BCL11A MXI1 EBF1 ELK1 GTF3C2 NR2C2 SP4 MEF2A NR2F2 IRF3 BHLHE40 TCF3 TAF1 RXRA STAT1 NANOG ZNF217 PBX3 HNF4A TFAP2A

Column: Table_1.XLSX-Sheet1-Table_S1_TF-lncRNA_interactions_in_stage_II_of_OC
Caption: relationship between TFs and lncRNAs. Specifically, 2,852 edges between 144 TFs and 1,261 lncRNAs (**Table S1**)  Click here for additional data file
Genes (143): EZH2 RUNX3 SMARCA4 SIN3A WRNIP1 YY1 NFIC MAZ MBD4 SIX5 MYC SIRT6 SETDB1 BCLAF1 ZNF143 NR2F2 ZEB1 EGR1 NFYB PPARGC1A SUPT20H FOXP2 FOSL2 SMARCC1 GABPA GTF2F1 SP2 RAD21 MEF2C SMARCB1 BRF1 POLR2A ATF1 ZBTB33 RCOR1 MYBL2 HNF4G CBX3 MAFF TCF12 FOXA1 STAT1 ESR1 EBF1 SP1 NFATC1 USF2 NR2C2 CHD1 TFAP2A E2F6 SRF STAT5A BCL11A TBL1XR1 ZNF263 FOXM1 TBP BDP1 JUND RFX5 ARID3A ETS1 IRF1 REST NELFE BCL3 GATA3 HDAC2 POU5F1 THAP1 TCF7L2 TCF3 ELK4 TAL1 MAFK PHF8 IRF4 USF1 MAX KDM5A CCNT2 POLR3A HMGN3 NRF1 RBBP5 GATA2 SPI1 STAT2 ZBTB7A FOSL1 PRDM1 CEBPD TAF7 NR3C1 E2F4 MXI1 ELF1 GTF3C2 PML ZNF274 HSF1 POU2F2 ATF2 HDAC1 IKZF1 MEF2A CEBPB NANOG RXRA STAT3 E2F1 GATA1 TEAD4 JUN SAP30 SUZ12 BATF CTBP2 CTCFL SP4 MTA3 CTCF CHD2 BRCA1 BACH1 TRIM28 ELK1 FOS ATF3 NFYA PBX3 BHLHE40 FOXA2 SMC3 IRF3 UBTF CREB1 HNF4A ZKSCAN1 TAF1 GTF2B PAX5
